Source: Rummagene, which extracts columns of genes from supplementary tables. Genes are given as human symbols even where the study used another organism, and not in the table's order.

Genes (10): ALB IL6 BCL2 TP53 AKT1 EGFR JUN TNF CASP3 STAT3
Column: fphar-16-1676034.nxml-TABLE_1-Gene_name

Paper: PMC12641114
